Paper: PMC8762174
Source: Rummagene, which extracts columns of genes from supplementary tables. Genes are given as human symbols even where the study used another organism, and not in the table's order.

Column: CN-19-1590.nxml--Unnamed_0
Caption: **2**  Changes of spleen-derived cytokines/chemokines in brain and spleen at different time points after strokeSpleenIL-1βTNF-αINF-γIL-6MCP-1IL-2IL-10IP-10
Genes (5): IL2, IL10, CCL2, IL6, CXCL10
